Paper: PMC4895015
Gene lists read by software from the paper's tables and supplementary files (Rummagene). Names were converted to human gene symbols, whatever the organism studied; row order is not kept.

Column: ncomms11664-s4.xlsx-a-Unnamed_1
Caption: Supplementary Data 3Differentially expressed genes in determining biological pathways that are altered after INTS10 dysregulation in liver tissues
Genes (396): ABHD5, ADAM17, AFDN, AGTPBP1, AKAP7, ANKRD12, ANKRD28, APTX, ARAP2, ARFGEF1, ARGLU1, ARHGAP12, ARHGAP29, ARHGEF12, ARPC5L, ATG3, ATG5, ATP2B1, ATR, AZI2, BAZ1A, BCAP29, BCCIP, BDP1, BLMH, BLZF1, BMP2K, BMS1, BNIP2, BRD1, BRIX1, BZW2, C21orf91, C9, CCAR1, CCDC186, CCDC68, CCDC88A, CCDC90B, CCDC91, CCNH, CCNL1, CCNT2, CCPG1, CD55, CD58, CD83, CDC16, CDC37L1, CDC42SE1, CDK17, CDKN2AIP, CENATAC, CENPV, CEP350, CEP95, CFAP97, CFDP1, CFHR3, CFHR4, CFHR5, CHCHD7, CHD1, CHD9, CHUK, CHURC1, CLK1, COG3, COPS5, CRCP, CRY1, CSGALNACT2, CTNNAL1, CTSL, CUL3, CWC25, DCAF6, DCP2, DDX18, DDX21, DDX31, DDX46, DDX50, DDX52, DDX55, DENND4A, DHODH, DHX32, DICER1, DIS3, DLC1, DMTF1, DNAJC21, DNTTIP2, DST, DYNC2I1, E2F3, EBNA1BP2, EDEM3, EEA1, EEF1A1, EIF2B3, EIF3J, EIF5, ELF2, ESF1, ETF1, EVA1A, FAF1, FERRY3, FGFR1OP2, FGL1, FNBP4, FRYL, FYRD1, G0S2, GAREM1, GCA, GCC2, GCH1, GLRX, GNL3, GOLGA4, GOLGA5, GORAB, GPATCH2, GTF2B, GTF2E2, GTF2H1, HAT1, HAUS6, HEATR3, HINT1, HIPK3, HIVEP1, HIVEP2, HOOK1, HPR, HSPA14, HSPA6, IBTK, IDH3A, IFT43, IFT88, IL1R1, IL6ST, INPP1, INTS10, IQCB1, IRAK4, ITSN2, IWS1, JMJD6, KANSL2, KBTBD2, KIAA0586, KIF5B, KMT5B, KPNA4, KRABD4, KRCC1, KTN1, KYAT3, LAMTOR5, LARP7, LIG4, LRCH1, LRRC8B, LRRFIP2, LSG1, LTN1, LTV1, LUC7L3, MALT1, MAP2K4, MAP3K14, MAP3K7, MAP4K5, MARK3, MCM3AP, MGAT4A, MIER1, MIER3, MLH3, MPHOSPH8, MRPL47, MTERF3, MTMR12, MTUS1, MYNN, N4BP2, NAA15, NAA25, NABP1, NARF, NBN, NCOA7, NDUFA5, NEMF, NGLY1, NOL10, NOL8, NOP58, NPL, NR1H4, NRDC, NRIP1, NSUN6, NT5C2, NUCLEOLIN, NUDCD1, NUFIP2, NUP58, ODR4, OSBPL8, OSGIN2, OTUD4, OTUD6B, OTULIN, PAK1IP1, PBDC1, PCF11, PCM1, PHACTR2, PHF20L1, PINX1, PITPNB, PLA2G7, PLCB1, PLK2, PNN, PNPLA8, POLE3, POLK, POLR1F, POP4, PPFIA1, PPIG, PPP1R12A, PRP4K, PRPF18, PRPF40A, PSMA5, PSMD13, PSPC1, PTP4A1, PTPN12, PTPN2, PTS, PUM3, PURB, PYROXD1, R3HCC1L, RAB27A, RAB3IP, RABEP1, RABGGTB, RANBP2, RARS2, RASSF8, RB1CC1, RBBP8, RBM15, RBM17, RBM25, RBM28, RBM39, RBM6, RCOR1, REV1, RIOK1, RIPK1, RIPK2, RLF, RLIM, RMP64, RNASEH1, RNF168, RNF6, ROCK2, RPAP3, RPRD1A, RSRC2, S100A8, SAA1, SAFB, SAT1, SCAF11, SCAPER, SCCPDH, SCFD1, SCML1, SCYL3, SDCCAG8, SDHAF3, SECISBP2, SESTD1, SETD3, SLC30A9, SLK, SMARCA1, SMC3, SMC5, SMC6, SMURF2, SNX2, SNX25, SPAG9, SPRY4, SPTY2D1, SRFBP1, SRP54, SRSF3, SRSF6, SRSF7, SS18, STRN3, SUCO, SUGP2, SYNCRIP, TAF13, TANK, TAOK1, TARS1, TASOR2, TAX1BP1, TBC1D15, TBCE, TBK1, TCERG1, TEAD1, TEX10, THEM4, THOC1, THUMPD3, TIFA, TIPRL, TMEM263, TMEM70, TMF1, TMOD3, TNFRSF11B, TNIP2, TPR, TPT1, TRA2B, TRAPPC10, TRAPPC8, TRIO, TRMT11, TRMT13, TRMT9B, TRPM7, TSEN2, TXNDC9, UACA, UAP1, UBA2, UBXN8, UMPS, UPF2, USP16, USP32, USP47, USP48, UTP11, UTP18, UTP6, VNN2, VPS36, VRK2, WAPL, WDR12, WDR75, WTAP, YPEL2, ZBTB21, ZBTB35, ZC3H11A, ZC3H13, ZC3H15, ZEB1, ZFP91, ZFYVE16, ZNF195, ZNF267, ZNF274, ZNF410, ZNF460, ZNF473, ZNF622, ZNF644, ZNF700, ZNF721, ZNF75A, ZNF800

Column: ncomms11664-s4.xlsx-c-Unnamed_1
Caption: Supplementary Data 3Differentially expressed genes in determining biological pathways that are altered after INTS10 dysregulation in liver tissues
Genes (988): AAGAB, ABCA1, ABCB4, ABCC2, ABCC3, ABCF1, ABCF3, ABHD17C, ABLIM1, ABLIM3, ACAD10, ACADVL, ACSL3, ACSS3, ACTR3B, ACVR1B, ADGRA3, ADGRG6, ADPRS, AFTPH, AGPAT2, AHCTF1, AIRIM, AKAP17A, AKNA, ALDH4A1, ALG2, ALPL, AMD1, ANKFY1, ANKRD17, ANKRD28, AOPEP, AP1G1, AP1M1, AP3D1, APBB1IP, APOL6, AQP3, AQR, ARFGAP3, ARFIP2, ARHGEF10L, ARHGEF12, ARIH1, ARIH2, ARL4D, ARL5B, ARPC5L, ASGR1, ASXL1, ATAD3A, ATG101, ATG13, ATG2B, ATG5, ATIC, ATP2A2, ATP2B4, ATP6V0A1, ATR, AUP1, AZIN1, B3GAT3, BAG3, BANF1, BAZ1A, BCCIP, BCL3, BCL6, BCLAF1, BCO2, BLNK, BLOC1S6, BMS1, BOP1, BRD2, BRIX1, BYSL, BZW2, C1orf50, C2CD2L, C4BPA, CA13, CAAP1, CASP4, CASP7, CAST, CBX3, CCAR2, CCDC198, CCDC50, CCDC71L, CCNC, CCNL2, CCT3, CCT6A, CD14, CDC16, CDC27, CDC37L1, CDK12, CDK9, CEBPG, CEMIP2, CEP57, CFAP298, CFAP69, CFAP97, CFB, CFHR5, CHD1L, CHD4, CHD7, CHI3L1, CHKA, CHORDC1, CHUK, CIB1, CLNS1A, CLPTM1L, CLPX, CLTB, CLUH, CNOT11, CNOT12, CNOT2, COASY, COG3, COPB2, COPS2, COPS3, COQ4, COQ8A, COQ8B, CPEB3, CPN2, CPNE8, CPSF7, CREB3L3, CREBZF, CRELD2, CRKL, CRP, CRY1, CSK, CSNK2A2, CSTF3, CTR9, CUL1, CUL3, CUX2, CWC22, CYLD, CYP3A5, DCAF13, DCAF4, DCUN1D5, DDX1, DDX18, DDX19A, DDX21, DDX23, DDX24, DDX42, DDX50, DDX52, DDX55, DDX56, DECR2, DENND4A, DEPP1, DERL2, DHCR24, DHODH, DHRS13, DHX15, DHX16, DHX29, DHX32, DHX9, DICER1, DIS3, DKC1, DNAAF5, DNAJA2, DNAJA3, DNAJB11, DNAJB9, DNAJC10, DNAJC3, DNAJC7, DNALI1, DNMBP, DPH2, DPH3, DRG1, DSP, DST, DTX1, DTX4, DUS1L, DUSP23, DVL1, ECD, ECE2, EDEM1, EDEM3, EED, EEF1E1, EEPD1, EFNA1, EFR3A, EGLN1, EHBP1, EHD4, EIF2A, EIF2AK1, EIF2AK3, EIF2B4, EIF2B5, EIF3B, EIF3J, EIF4G1, EIF5, EIF5B, ELAC2, ELOA, ELOVL6, ELP3, ENTPD7, ENTR1, ENY2, EPRS1, EPS8L2, ERLIN1, ERP44, ESCO1, ESF1, ETS2, ETV6, EXOSC3, EXOSC7, EXT1, F5, FAM177A1, FAM20A, FAM221A, FARSA, FARSB, FASTKD1, FASTKD2, FASTKD4, FBXO25, FBXO4, FBXO9, FGA, FIP1L1, FKBP3, FLNB, FNBP4, FNDC3B, FNDC4, FNIP2, FNTA, FOXA1, FOXA2, FOXK2, FRG1, FRMD6, FYTTD1, G0S2, G3BP1, GALNT2, GAPVD1, GAR1, GART, GATA4, GATAD2A, GCKR, GCN1, GFM1, GFPT1, GGCT, GK, GLDC, GLRX, GLRX3, GMFB, GNL2, GNL3, GOLGA1, GOLGA4, GOLGA5, GOLPH3, GOLT1A, GOPC, GORASP1, GOSR1, GOSR2, GOT1, GPAT4, GPATCH2, GPATCH4, GRAMD4, GRHL1, GRPEL1, GRWD1, GSKIP, GSPT1, GSR, GTF2E2, GTF3A, GTPBP4, H6PD, HADHA, HARS1, HAUS7, HDAC2, HDAC6, HDAC8, HERC4, HIGD1A, HIPK2, HIRA, HIVEP1, HM13, HMGB3, HMOX2, HNRNPA1, HNRNPA2B1, HNRNPAB, HNRNPDL, HNRNPF, HNRNPM, HNRNPU, HOOK1, HPS5, HSPA14, HSPA9, HUS1, HYOU1, HYPK, IARS1, IBTK, ICE1, IDE, IDH2, IDH3B, IFNAR1, IFNAR2, IFNGR1, IFRD2, IFT88, IGF1, IL13RA1, IL18R1, IL4R, ILKAP, IMP4, INO80D, INPP1, INSR, INTS10, INTS6, INTS7, ITIH3, ITIH4, ITPA, ITSN1, IWS1, JMJD6, KALRN, KAT6A, KBTBD11, KCNK1, KCTD14, KDM1A, KDM7A, KHDC4, KHDRBS3, KIAA0586, KIF16B, KIF21A, KLHL2, KPNA1, LACTB, LACTB2, LARP1B, LAS1L, LBP, LCOR, LEO1, LETM1, LGALS8, LIMK2, LIPG, LNX2, LONP2, LONRF2, LONRF3, LOXL4, LPGAT1, LPIN1, LRG1, LRIG1, LRPPRC, LRRC59, LRRFIP1, LRRFIP2, LSG1, LSR, LTBR, LTN1, LTO1, LTV1, LUC7L, LUC7L3, LYAR, LYSMD2, LYSMD3, MACF1, MAGI1, MAK16, MAN1A1, MAN1A2, MANF, MAP3K20, MAP3K7, MAP4, MAPK14, MAPK4, MAPK6, MAPKAPK5, MARS2, MAT1A, MATCAP2, MBD4, MBIP, MBNL2, MCC, MCL1, MEAF6, MED8, MED9, METAP2, METTL1, MGA, MGLL, MIER1, MIS12, MKLN1, MLH3, MMP15, MOCS2, MOGS, MON2, MPHOSPH10, MRM3, MRPL1, MRPL19, MRPL3, MRPL32, MRPL50, MRPS5, MRRF, MRTO4, MSL2, MT1A, MT1M, MT1X, MTDH, MTERF3, MTHFD2L, MTIF2, MTOR, MTPAP, MTRES1, MTRFR, MTRR, MTUS1, MTX2, MYO19, MYO1B, N4BP2, NAA15, NAA16, NAA25, NABP1, NADK, NAMPT, NANOS1, NANS, NARF, NAT10, NAT9, NCBP1, NCBP2, NCK1, NDUFAF4, NDUFAF6, NDUFAF7, NEK4, NEK6, NFKB1, NFKBIZ, NFXL1, NGLY1, NIFK, NIP7, NIPA1, NIPBL, NLN, NMI, NNMT, NOB1, NOC3L, NOL10, NOL11, NOL6, NOL8, NOLC1, NOM1, NOP14, NOP16, NOP2, NOP58, NPLOC4, NR2C1, NRIP1, NSUN2, NSUN6, NUB1, NUBP1, NUCLEOLIN, NUFIP1, NUFIP2, NUP35, NUP42, NUP54, NUP98, NXT1, OAF, ODC1, ODR4, OGFOD1, OGFR, ORC4, ORMDL1, OSBP, OTULIN, OXNAD1, OXSM, PA2G4, PAK1IP1, PALM2AKAP2, PAN2, PARP1, PARP12, PARP9, PAXBP1, PBDC1, PBRM1, PC, PCID2, PCM1, PCNX1, PDIA5, PDSS1, PDXK, PFDN2, PGAM5, PGM3, PHC2, PHETA1, PHKA2, PHRF1, PIK3CB, PIM1, PIM3, PIP5K1A, PITPNB, PITRM1, PLEKHA1, PLEKHA4, PLOD2, PLPP6, PLRG1, PLS3, PLSCR1, PMM2, PNKD, PNN, PNPLA3, PNPT1, PNRC1, POLR1B, POLR1C, POLR2H, POLR3E, POP7, PPAT, PPFIA1, PPIF, PPIG, PPIL1, PPM1G, PPME1, PPP2R1B, PPP2R5A, PPP2R5E, PPP4C, PPP4R2, PPRC1, PRCC, PREB, PRELID3B, PRKAA1, PRKAG1, PRKCE, PRKD3, PRPF4, PRPF40A, PRPS1, PRRC1, PSMB1, PSMC6, PSMD11, PSMD12, PSMD13, PSMD5, PSME3, PSME4, PSMG1, PSPC1, PTBP1, PTCD3, PTPA, PTPN2, PTPN3, PTRH2, PTS, PUM3, PUS1, PUS7, PVR, PWP1, PXDC1, QKI, QRSL1, RAB1A, RAB27A, RAB2B, RAB33B, RAB5A, RABEPK, RAD50, RANBP2, RARS1, RASGEF1B, RBAK, RBBP6, RBM14, RBM15, RBM17, RBM25, RBM26, RBM34, RBM39, RBSN, REV3L, RHOD, RINT1, RIOK1, RIOK2, RIOX1, RIOX2, RIPK1, RIPK4, RMC1, RMP64, RNF10, RNF103, RNF113A, RNF115, RNF126, RNF185, RPGR, RPL7L1, RPS6KB1, RRBP1, RRN3, RRP1, RRP15, RRS1, RSRC2, RTKN, RUFY3, RUVBL2, RWDD4, RXYLT1, SAA4, SACK1H, SAR1B, SART3, SBNO1, SCAF11, SCFD1, SDAD1, SEC16A, SEC61A1, SECISBP2, SEH1L, SELENOI, SEMA4B, SENP3, SEPHS2, SERPINA10, SERPINA3, SERPINB1, SERPINB8, SERPINF2, SETBP1, SETD1A, SETD2, SETD3, SETD5, SF3B3, SFXN4, SGK2, SGK3, SGMS2, SHB, SHFL, SHMT2, SHQ1, SIAH1, SIPA1L2, SIRPA, SLC13A3, SLC13A5, SLC17A2, SLC17A9, SLC1A1, SLC1A4, SLC20A2, SLC25A18, SLC25A28, SLC25A38, SLC25A39, SLC25A44, SLC25A45, SLC25A47, SLC28A1, SLC30A5, SLC30A7, SLC35C1, SLC39A14, SLC44A1, SLC5A6, SLMAP, SMAD1, SMAD5, SMARCC1, SMARCE1, SMG7, SMIM13, SMOC1, SNAP29, SNF8, SNRPD1, SNX1, SNX10, SNX19, SOD2, SOWAHC, SP100, SP140L, SPAG5, SPATA13, SPCS3, SPOP, SPSB1, SPTBN1, SQOR, SREK1, SRP19, SRP54, SRP68, SRPRB, SRSF1, SRSF10, SRSF11, SRSF4, SRSF7, SRXN1, SSB, SSBP3, STAT3, STEAP1, STEAP3, STOML2, STRN3, SUCO, SUPT16H, SUPT20H, SUPT5H, SUPT6H, SUPV3L1, SURF6, SVBP, SYNCRIP, SYNE2, SYT12, SYT7, SYVN1, TAF1, TAF1D, TAF2, TARDBP, TARS1, TASOR2, TAX1BP1, TBC1D15, TBC1D23, TBC1D8, TBCE, TBK1, TCERG1, TCL1B, TFB2M, TFIP11, TGM2, THADA, THOC1, THPO, THUMPD2, THUMPD3, TIFA, TIMCC, TIMM10B, TIMM21, TIMM9, TJP2, TLCD2, TLK2, TLN2, TM2D3, TMCC1, TMED5, TMED9, TMEM214, TMEM33, TMEM39A, TMEM43, TMEM70, TMPRSS2, TMX3, TNFRSF10D, TNPO1, TNPO3, TNS3, TOMM40, TOP1, TOP1MT, TOR1A, TPP2, TPR, TPST1, TRA2B, TRAF4, TRAM2, TRAPPC14, TRIM25, TRIM27, TRIM28, TRIM35, TRIO, TRIR, TRMT11, TRMT13, TRNT1, TSFM, TSHZ2, TSN, TSR1, TTC22, TTC3, TTC38, TTLL5, TTPAL, TVP23B, TWF1, TXLNA, TXNDC11, TXNL4B, U2SURP, UAP1, UBA2, UBA5, UBE2G2, UBE2J1, UBQLN1, UBR2, UBR4, UBR5, UBXN4, UCK2, UFM1, UGDH, UGGT1, UIMC1, UMPS, UNC5CL, URGCP, URI1, USO1, USP12, USP14, USP24, USP38, USP47, USP7, USP8, USP9X, UTP11, UTP15, UTP18, UTP25, UTP4, UTP6, VAPB, VAV2, VCP, VEZT, VPS13D, VWA1, WDFY2, WDR12, WDR3, WDR36, WDR43, WDR5, WDR74, WDR75, WNT11, WNT3, WWC1, XPA, XPO4, XPO5, XPOT, XRN2, YAP1, YARS1, YIPF1, YOD1, YPEL2, YTHDF1, YTHDF2, ZBTB21, ZC2HC1C, ZC3H11A, ZC3H15, ZCCHC14, ZCCHC24, ZCCHC9, ZDHHC5, ZFYVE27, ZMYND19, ZNF140, ZNF146, ZNF189, ZNF24, ZNF274, ZNF398, ZNF410, ZNF451, ZNF584, ZNF593, ZNF622, ZNF672, ZNF7, ZNF787, ZNF805, ZNF830, ZNFX1, ZXDC

Column: ncomms11664-s4.xlsx-d-Unnamed_1
Caption: Supplementary Data 3Differentially expressed genes in determining biological pathways that are altered after INTS10 dysregulation in liver tissues
Genes (277): ABITRAM, ACTL6A, ADAT2, AIRIM, ANAPC1, ANKRD12, AOPEP, AQP3, ARFIP2, ATF7, ATP6V1C2, ATR, AVL9, B3GAT3, BACH2, BAG3, BANF1, BLNK, BMAL2, BMS1, BORA, BTF3, C2CD2L, CA13, CARS1, CASP4, CCDC198, CCP110, CCT6A, CCZ1B, CDC37L1, CDC6, CEP83, CFAP97, CHMP4B, CHUK, CLBA1, CLNS1A, CLTB, CNOT12, COMMD2, COPS2, COPS3, COQ8B, CPNE8, CREB3L3, CRELD2, CSPP1, CYP21A2, DCAF13, DCUN1D5, DDX23, DENND4A, DHODH, DHRS13, DKC1, DNAJB11, DNAJC17, DNAJC2, DNMT1, DTX1, DYRK4, E2F4, EEF1E1, EIF2AK3, EIF2B5, EIF3J, ERI1, ETV6, EXOSC3, EXT1, FARSB, FBXO4, FBXO5, FICD, FRMD6, G0S2, GALNT2, GFPT1, GNL2, GNL3, GOLGA4, GPATCH2, GPATCH4, GSKIP, GTPBP4, HAUS6, HDAC2, HMOX2, HNRNPAB, HOOK1, HPF1, IDH2, IDH3A, IFNGR1, IGSF9, IL18R1, IL4R, INTS10, ISY1, KDM1A, KHDRBS3, KIAA0586, KIFC3, KLHL25, KRT8, LARP1B, LAS1L, LBP, LEO1, LOXL4, LRG1, LRIG1, LTV1, LYAR, MACF1, MAPK4, MATCAP2, MIER1, MLXIP, MOGS, MORC2, MPHOSPH10, MRPL32, MSANTD2, MT1M, MT1X, MTAP, MTERF3, MTHFD1L, MTHFD2L, MTRFR, MTRR, MYT1, NANS, NARF, NAT10, NCBP1, NCBP2, NFXL1, NIFK, NMI, NOC2L, NOC3L, NOLC1, NOP56, NOP58, NSUN3, NUP107, NUP35, NUP42, NXT1, ODC1, ODF2, OSMR, OXSM, PAK1IP1, PARP1, PBDC1, PCID2, PCM1, PDSS1, PELI1, PFDN2, PGM3, PIM1, PLEKHA4, PLIN4, PLRG1, PLSCR1, PNPT1, POLR1A, POLR2H, POLR3G, PPAT, PPIL1, PPP4C, PRR3, PTPA, PTPN2, PUS7L, PVR, RAB27A, RALGAPA2, RBBP6, RBM34, RGS14, RHOD, RINT1, RIOK1, RIOX2, RNF113A, ROM1, RPAP3, RPGR, RPL27A, RRP9, RRS1, RUFY3, RWDD2A, SAA1, SCMH1, SDF2L1, SEC61A1, SEMA4B, SERPINB1, SETX, SHQ1, SLC25A28, SMC4, SNRPA, SOCS1, SOD2, SPAG5, SQOR, SREBF2, SRSF4, SS18, STAT3, STEAP1, SUPT6H, SUPV3L1, SURF6, SVBP, SYNE2, SYT12, SYVN1, TAF1A, TAF1D, TARS1, TBC1D12, TBC1D15, TBK1, TDG, THOC6, THUMPD2, TJP2, TMEM171, TMEM39A, TMPRSS2, TNFRSF1A, TNFSF14, TOMM40, TOP1, TOP1MT, TPST1, TRAPPC14, TRMT1, TRMT11, TRMT9B, TRNT1, TSEN2, TTC13, TTLL4, TXLNG, UCK2, UGDH, UNC5CL, UPF3B, USB1, UTP14A, UTP6, WDR12, WDR46, WDR75, WRN, WWC1, XPO5, YARS1, ZBTB21, ZC2HC1C, ZEB1, ZFYVE27, ZNF146, ZNF202, ZNF26, ZUP1
